Source: Rummagene, which extracts columns of genes from supplementary tables. Genes are given as human symbols even where the study used another organism, and not in the table's order.

Genes (13): PAK1, PRKCD, PRKCZ, GSK3B, PRKAA1, CAMK2B, CDK5, PPP2CA, CSNK2A1, PLK1, RPS6KA3, PRKAA2, PRKCE
Column: 44320_2024_50_MOESM4_ESM.pdf-1-DYRK1A

Paper: PMC11297287
